Paper: PMC13721813
Source: Rummagene, which extracts columns of genes from supplementary tables. Genes are given as human symbols even where the study used another organism, and not in the table's order.

Column: v1.xml-Table_1-Modified_chemokine_receptor
Genes (10): CCL19 CCL2 CCL20 CCL21 CCL22 CCL25 CCL5 CXCL12 CXCL9 CXCR4
